Gene lists read by software from the paper's tables and supplementary files (Rummagene). Names were converted to human gene symbols, whatever the organism studied; row order is not kept.

Genes (16): PRRT1, NDUFAF1, PAQR6, IGSF22, BOLL, GNAS, FIBIN, H2BC14, RBFOX1, APOOL, MLH1, CAT, PRAF2, ANKLE1, ZFP3, HTR1A
Column: mmc3.xlsx-Table_S2B-hESC_DMRs-Unnamed_11
Caption: most significant DMR, target MLH1, was specifically and consistently induced across all insert-containing clones (**Table S2**)  Table S2. DMR quantification by sample pairwise comparison, annotated DMRs, and GO, related to Figures 1 and S3

Genes (19): TACR3, MX1, TBC1D15, NDUFAF1, C1GALT1C1L, FIBIN, MEI1, PCDHA6, REM1, ZNF441, C5orf63, HTR1A, ZNF283, MED18, NPY, MLH1, ZNF471, PRRT1, PCTP
Column: mmc3.xlsx-Table_S2B-hESC_DMRs-Unnamed_27

Genes (40): TNXB, NPY, MED18, ZNF568, H3C11, BCL2L10, ANTXR2, C1GALT1C1L, UBXN2A, CRCT1, H2AJ, ASCL2, ZNF283, DRC4, IGSF22, MEI1, H2BC14, ZNF471, PCTP, ACTR3C, ZFP3, CCDC185, APOOL, RBFOX1, TACR3, TBC1D15, ANKS1B, PRAF2, PAQR6, ZNF726, BST1, PCDHA7, CAT, PCDHA6, CIMIP2C, BOLL, ZNF441, MX1, HTR1A, REM1
Column: mmc3.xlsx-Table_S2B-hESC_DMRs-Unnamed_43

Genes (19): ZNF471, FOLH1, CAT, ESD, MED18, C3orf62, NDUFAF1, ZNF441, CYP26C1, SRD5A2, ACTR3C, PRAF2, ERVMER34-1, ANTXR2, CHCHD2, ZNF568, MED30, ZNF585B, C12orf56
Column: mmc3.xlsx-Table_S2B-hESC_DMRs-Unnamed_59

Genes (42): ZNF471, H3C11, GET1, SCAND3, TACR3, MED18, PCTP, NDUFAF1, DNAJA4, PRRT1, ZFP3, MEDAG, BST1, CFLAR, BIRC3, REM1, PCDHA6, ZNF132, CRYZ, C5orf63, NPY, ZNF726, ASCL2, FIBIN, C3orf62, COX7A1, MOV10L1, CHCHD2, TMIGD3, PLSCR2, VPS39, CRCT1, C1GALT1C1L, SLC5A8, ZNF283, ZNF835, KCNC2, APOOL, CCDC152, COL7A1, ANKS1B, TBC1D15
Column: mmc3.xlsx-Table_S2B-hESC_DMRs-Unnamed_75

Genes (174): VARS2, HSPB7, IFNGR2, MYLK3, PPP1R3C, PRDM6, HSPB9, SPHK2, KAZN, CHRNB1, COL1A2, PRKAR1A, ESRP2, GPRASP3, RFESD, SLC43A3, LDB3, DDR1, TM4SF18, BSG, CLEC14A, PLSCR2, SLC25A45, PDE4DIP, SLC12A8, TNFAIP8, MYO18B, CAPG, HHEX, HOXB1, CACNB2, C1orf216, SORBS2, FHL2, CRYGN, FOXK1, ATP5MC2, UPB1, FOXP4, SLFN12, SMPX, AGXT, SEL1L3, ZFP36L1, B3GALNT1, CAMK2A, INHA, AGL, HHIPL1, RIF1, SEMA6C, ATPAF1, RNF135, FGF18, GPR75-ASB3, ZSCAN10, SESN3, FAM50B, PRRT1, ABRA, FBXO17, COL16A1, MCF2L, OTX2, NADK, TMEM106A, VILL, EVC2, MSX1, TINAGL1, NEDD4L, NRP2, PSKH2, APBB1, TRIM55, FARP1, ALS2CL, KLHL30, MITF, EPSTI1, EXOC3L2, RGS22, EYA1, CLIP4, SFRP2, RTKN, NOSTRIN, GRB7, ALPK2, FMOD, CDX4, MDFIC, RNF19A, ALX1, GALNT15, CDIN1, MYH2, MAPK13, ELMO3, COX17, MYD88, SLC8A1, PDE4D, ADPRHL1, APOB, MACROH2A1, C1orf210, EFS, CDX1, SFSWAP, TFR2, GLI3, RBBP8NL, L1TD1, CCRL2, WDFY4, TACSTD2, TBX5, RNF225, SLC49A3, LFNG, LTBR, IGDCC4, TRANK1, PRDM1, FBXO47, ANGPT2, PRICKLE2, NRXN1, ZNF532, PLBD1, ANXA4, ADGRD1, ASAP3, SERPINB1, SLC39A14, CTSZ, GATA5, PTPN21, KCP, TRAPPC9, PTH1R, FDFT1, EGFL8, RHOH, AK4, FOXL1, HYAL2, ADA2, PRKAR1B, ZC3HAV1L, PTPMT1, SCRG1, CFLAR, COL11A2, FKBP11, FXYD1, SLC17A9, EID3, PACSIN1, LNX1, FILIP1, RNLS, KCTD20, ACCS, HNMT, ASB18, DTX3L, LAD1, DNAH10, PRKAG2, TLR5, ALOX12, LAG3
Column: mmc3.xlsx-Table_S2C-CM_DMRs-Unnamed_13

Genes (170): KAZN, SLC49A3, LAD1, TLR5, ALPK2, SLC17A9, ELMO3, DNAAF5, KLHL30, CAMK2A, PACSIN1, LTBR, APBB1, TINAGL1, GRHL3, RHOH, CDIN1, FXYD1, SLC43A3, MCF2L, RNF13, ACCS, COL16A1, CPQ, SFSWAP, NRXN1, SEMA6C, PTH1R, HCRT, SLC16A3, ALX1, VILL, FAM50B, CCRL2, PRKAG2, GLI3, HLA-DPA1, SMPX, C1orf210, RIF1, NEDD4L, AGXT, PSKH2, DLEU7, OTX2, FKBP11, HSPB9, MACROH2A1, EGFL8, SLC12A8, NINJ2, CRYGN, DTX3L, TM4SF18, CFLAR, ANXA4, EYA1, CHRNB1, CDX1, ATPAF1, SLFN12, ZSCAN10, CAPG, PTPN21, CDX4, MYCBPAP, CFAP53, EPSTI1, AK4, HHEX, FOXP4, SPHK2, MITF, HYAL2, COL1A2, ADGRD1, FOXK1, GMEB1, PRRT1, FILIP1, TBX5, ZFP36L1, LEKR1, RFESD, ZC3HAV1L, PRDM1, HSPB7, ESRP2, GALNT15, ZNF532, B3GALNT1, RNF135, ATP5MC2, LNX1, PDE4D, LFNG, L1TD1, RGS22, ASIC4, KCP, FGF18, NRP2, MAPK13, CTSZ, PRICKLE2, MYLK3, SFRP2, RBBP8NL, GDF2, SH3BP5, ALOX12, PYCARD, TRAPPC9, CLIP4, EXOC3L2, GPR75-ASB3, FAIM, PLBD1, COX17, SORBS2, APOB, PPP1R3C, COL11A2, HOXB1, SLC8A1, ALS2CL, EVC2, FGFRL1, PTPMT1, SLC39A14, MDFIC, FDFT1, GATA5, ADPRHL1, NADK, TRIM55, INHA, ASAP3, SESN3, MYD88, ABRA, LAG3, GPX7, UPB1, LDB3, EID3, C1orf216, CACNB2, RNF19A, ADA2, HHIPL1, MYO18B, MYH2, VARS2, DNAH10, ANGPT2, EFS, ARSF, ASB18, PRKAR1A, PDE4DIP, IGDCC4, HNMT, PRKAR1B, WDFY4, FHL2, NOSTRIN, PRDM6, FOXL1, RTKN
Column: mmc3.xlsx-Table_S2C-CM_DMRs-Unnamed_31

Genes (176): CEP85L, PRKAG2, GSDMD, HNMT, CACNB2, VARS2, RFESD, GAL3ST4, PRDM6, MACROH2A1, CLIP4, GATA5, CSRP1, SERPING1, RTKN, ALOX12, PDE4D, TMEM278, CFLAR, HSPB7, KAZN, LTBR, FAM50B, ASIC4, C3orf62, MOG, NOSTRIN, ELMO3, CAMK2A, SERPINB1, SLC17A9, ANTXR2, NADK, GNG3, TRANK1, PPP1R3C, TM4SF18, SLC12A8, INHA, FILIP1, PCDHGA11, RHOH, PTH1R, IGF2BP1, SMPX, MDFIC, GJD4, DTX3L, PRICKLE2, NRP2, CLEC14A, RNF225, TBX5, PRKAR1A, FAM222A, HVCN1, ADGRD1, WDFY4, SLC8A1, HYAL2, UPB1, ZSCAN10, HHEX, KLHL30, MCF2L, KCP, L1TD1, APOB, SLFN12, SESN3, CAPG, RPH3AL, PSAPL1, PSKH2, IGDCC4, PLSCR2, DNAAF5, ACCS, FXYD1, PELI3, FOXP4, AFF3, ELFN1, DNAH10, SLC43A3, MYD88, B3GALNT1, RNF135, LDB3, EYA1, HSPB9, CLU, LRRC14B, ATPAF1, HOXB1, TINAGL1, ALPK2, FBXO47, EXOC3L2, CDIN1, FOXK1, ZFP42, TMEM72, SEMA6C, SLC39A14, AGXT, SFSWAP, MYO18B, SCAND3, ZFP36L1, LNX1, NEDD4L, AGL, PI4KB, RNF19A, DDR1, ALX1, HCRT, PRKAR1B, EVC2, PYCARD, COL11A2, CHRNB1, ATP5MC2, LAD1, ZNF532, SLC25A45, MYLK3, WBP1L, RIF1, AP5B1, FHL2, ABRA, ADA2, PTPN21, MYCBPAP, ZC3HAV1L, ARSF, SFRP2, GPR75-ASB3, SLC49A3, PLBD1, FDFT1, TRAPPC9, CDX1, PACSIN1, EGFL8, MITF, CRYGN, GLI3, BMPR1B, PRDM1, EID3, HOPX, NRXN1, FOXL1, ANGPT2, APBB1, C1orf210, ASB2, MYH2, CDX4, OTX2, ALS2CL, VILL, TLR5, FKBP11, FGF18, MORC2, NOX4, FBXO17, TRIM55, CCL28, GMEB1, GALNT15, EFS
Column: mmc3.xlsx-Table_S2C-CM_DMRs-Unnamed_49

Genes (174): ASB2, MYLK3, PTPN21, SFRP2, MYCBPAP, ZNF532, PRKAR1A, OTX2, MACROH2A1, SH3BP5, CEP85L, GNA12, CLEC14A, SMPX, DKK4, FBXO47, ATP5MC2, MYH2, NRXN1, C3orf62, SLFN12, MYO18B, ADGRD1, GJD4, FOXK1, L1TD1, HNMT, GMEB1, FAM222A, ACCS, MORC2, KCTD20, APOB, TMEM72, CAPG, EFS, PRDM6, SFSWAP, CCRL2, RNF225, GPR75-ASB3, TRIM55, PRICKLE2, NEDD4L, FAM111A, CLU, PLBD1, SLC43A3, MCF2L, SLC25A45, PPP1R3C, FAM50B, GSDMD, INHA, FKBP11, FGF18, KCP, EYA1, SLC17A9, CAMK2A, TRAPPC9, SCAND3, PSKH2, ASB18, AGXT, SORBS2, MITF, EVC2, ALOX12, C1orf216, ENKUR, NOSTRIN, SOX15, PTPMT1, OTX1, HYAL2, BMPR1B, KAZN, CRYGN, ALS2CL, GSTO2, RHOH, UPB1, PRRT1, ADA2, COL11A2, PRKAG2, PROCA1, MYD88, NRP2, GALNT15, RFESD, HOXB1, ELMO3, ARSF, ZNF785, DTX3L, TNFAIP8, LAD1, PRKAR1B, TACSTD2, HOPX, CCL28, ANGPT2, ZNF747, CACNB2, CFLAR, HSPB7, RNF135, EXOC3L2, APBB1, GATA5, ABRA, LEKR1, RIF1, RPH3AL, FHL2, ELFN1, FOXP4, SMAD3, HNF4A, TBX5, HSPB9, FILIP1, ATPAF1, VARS2, FDFT1, ALPK2, CSRP1, PDE4D, ZFP36L1, EGFL8, JAKMIP1, M1AP, RNF19A, VILL, TM4SF18, EID3, SEMA6C, CDX4, ANTXR2, APOA1, PTH1R, TMPRSS13, MYO1C, ZSCAN10, PCDHGA11, WBP1L, AP5B1, DNAH10, ASAP3, TRANK1, CDX1, CLIP4, LTBR, PSAPL1, NADK, IGDCC4, GNG3, RASSF1, RHBG, PRDM1, B3GNT5, LDB3, AGAP1, KLHL30, CAVIN3, TBC1D1, IGF2BP1, ZC3HAV1L, FBXO17, PLSCR2, LFNG, BAIAP2
Column: mmc3.xlsx-Table_S2C-CM_DMRs-Unnamed_66

Genes (7): MED18, PCTP, NPY, MLH1, LRIF1, PCDHA6, TBC1D15
Column: mmc3.xlsx-Table_S2C-CM_DMRs-Unnamed_84

Genes (6): TBC1D15, MED18, PCTP, NPY, MLH1, LRIF1
Column: mmc3.xlsx-Table_S2C-CM_DMRs-Unnamed_102

Genes (467): NR4A2, IFFO1, C1QL3, LRRC4C, FGF11, ATP5MC2, TFF1, UBE2E2, TM4SF18, SERPING1, FDFT1, TOX2, NEDD4L, FMOD, FBXO17, PTPRN2, GNG3, CLDN9, NRXN1, KCNAB3, SLC16A3, POMC, ACOT7, B3GALT4, ARL11, TFAP2E, PTH1R, ADGRD1, PELI3, S100A6, EID3, RBMS3, MUC1, RSPH9, PRICKLE1, PARP15, VILL, TCEAL7, HHIPL1, RFX8, MATN4, TCF12, HNMT, APOLD1, TMEM72, HOXD4, GPRASP3, PCYT1B, RPH3AL, GNA12, ZNF747, RGS22, CYTH1, LGALS2, CXCL5, ECE2, ZSCAN10, TRIM55, SLC51A, CYB5R2, HOXB6, HPDL, WT1, ZC3HAV1L, BCL6, SBSPON, CHRNB1, TNFSF13, SLC43A2, LRRC4, FABP1, ACCS, PINLYP, CPQ, MYADM, BCAT1, CD300A, COL1A1, PTPMT1, CLIC3, HSPB9, MAP1LC3A, CLU, TRIM54, HTATIP2, CAPG, ZFP42, IL23A, GPR63, CLDN14, PITX1, SESN3, NFAM1, ASIP, NEIL1, IFNGR2, VPS13D, IZUMO1, TRANK1, RNF225, TMEM190, ABAT, CCDC181, STARD8, MSX1, APOB, SLC26A8, PTCHD4, MAP2, ANGPTL2, PLEKHB1, FBXO47, DENND2D, EIF4E3, MOG, NADK, COL16A1, NRROS, LCTL, TNFRSF10B, DOC2A, GPX7, UPB1, GATA2, GDNF, SIAH3, SLC43A3, CLEC14A, REC8, TNFRSF25, FGF18, EBF2, CFAP44, NOSTRIN, IGDCC4, P4HTM, CNKSR1, PAX8, PLSCR2, MLC1, DNAH10, ZNF532, FBXO27, ADAMTS4, TFR2, CLIP4, HOXD3, RGS12, ALOX12, CEP85L, BCAS4, APBB1, ANKS4B, CAMLG, NXPH4, ZNF311, C1orf141, PI4KB, RSPH6A, ZNF785, PRICKLE2, EXPH5, NDRG2, RIPPLY3, CCDC80, ANXA2R, SMIM22, ANKRD33, TTC6, NRN1L, MYCBPAP, GMEB1, ME3, PROCA1, RAPGEF5, CLSTN1, RNF19A, SYT8, LRRC52, SOSTDC1, IGF2BP1, LTBP3, SHISA4, ELMO3, ACTC1, WNT5A, TAMALIN, BCL6B, KLHL33, BNC1, MTA3, ATP6V0A4, ECT2L, MCF2L, GASK1B, SH3PXD2A, RIF1, MYBPC2, ADCY10, LY6G5C, ARID5B, CUX1, ANK2, UPK3A, SATB2, TNFRSF10C, SLC49A3, TSPAN33, APBB1IP, CA3, TAPBPL, CRYBG2, GAREM2, PRRT1, RING1, KCNJ16, CHRNA9, IGFBP7, LIMK1, GJB6, MRGPRF, ELF5, FKBP11, PCDHGA1, NR2E1, HDAC9, TINAGL1, CD74, CDX1, PCOLCE, KLHL31, EFHC2, ALPK2, PDLIM1, RUSC1, INHA, ACSF2, EFEMP2, SCAND3, FAM222A, NPY4R, ANO9, USH1C, CAVIN3, ARMCX2, CDX4, ARHGAP45, PACSIN1, MST1R, SLC35C1, PTPN21, VTCN1, NSMF, MIXL1, CMYA5, MFSD2B, RGN, PAPLN, PLBD1, VARS2, ANKMY1, MAP3K11, HYAL2, KCP, P2RX7, CRYGN, CCDC81, DLGAP2, GABBR1, EPHX3, DRD4, NINJ2, KAZALD1, TRIL, CHFR, ANXA6, FABP7, DDR1, UNG, M1AP, TET2, COL9A2, MACROH2A1, APOA1, GATA4, TMEM106A, BTBD17, SOX2, GRIK4, ASAP3, LRTM2, SFSWAP, NTF3, RBM47, FILIP1, PRKAG2, TMEM61, TACSTD2, JAKMIP1, FBXO40, MYH2, SBNO2, H2AJ, MFAP4, SLFN12, ALX1, GSDMD, EVC2, RIPOR3, TP73, PBX1, KAZN, PACSIN2, SOX15, AFAP1L2, MAPK13, STK3, RASGEF1A, VAMP5, ARHGAP27, BRD2, HAPLN4, SRCIN1, SSH1, RASSF1, PKIB, LRRK1, RCSD1, SLC2A4RG, ENKUR, HHEX, SLC39A14, ARHGAP6, SMAD3, SORBS3, NBEA, LY75, STAT6, HOXC4, CDHR2, POU2AF3, EYA1, NFATC4, SHANK2, CFLAR, TRAPPC9, EPSTI1, SRC, PHF11, FAM111A, BCL11B, C19orf67, C1orf216, KIF17, MDFIC, CNN1, FOXP2, COL11A2, CSRP1, FAM50B, MYD88, ADGRA1, ADAMTSL2, ADA2, CMKLR1, IRF2BP2, SLC17A9, LMX1A, DNHD1, SHISAL2A, TMEM88, SEMA6C, BAIAP2, PSKH2, PIPOX, UTS2B, NRIP2, LTBR, SLC7A4, MYO1C, PRKAR1B, FZD5, CITED4, ABCB4, RBPMS, MORC2, AGAP1, FAM3B, SERPINB1, ADGRG1, SH2D4A, SORBS2, AFF3, DERL3, SLC17A8, RHOH, RGL3, LAG3, HOXB1, HTRA3, GUCY1B1, SEL1L3, SENP8, GAL3ST4, AKR7A3, SFRP2, TOR4A, SLC25A25, PEAR1, ALDH3B2, C1orf94, CYP2R1, ATPAF1, HSD17B2, PAH, ACP5, HNF1A, SLC12A8, MAP3K13, PTPRU, TSSK3, GP5, GPRASP1, ALS2CL, LFNG, CLIC6, GIPC2, LDHA, COG2, ABR, CDIN1, MCHR2, PXDNL, FMN1, NAV1, HOXA6, TMEM171, EGFL8, PRDM1, FOXP4, DUOX1, HNF4A, KLB, SLC13A4, NNAT, GYPC, AIRE, VWCE, PYGM, SCRG1, FAM171A2, AGL, COL1A2, TBC1D14, FOXK1, SPEG, PARP14, BTBD10, FARP1, LEKR1, NHSL3, SGK2, GSTO2, GRAMD1B, ZFP36L1, NRP2, GPR75-ASB3
Column: mmc3.xlsx-Table_S2D-TEC_DMRs-Unnamed_13

Genes (492): PRDM1, ARRDC2, RSPH9, MRGPRF, FERMT1, PYCARD, NXPH4, KLHL31, CHRNB1, OSCP1, KAZALD1, PYGM, SORBS3, ASIP, ATP6V0A4, SBNO2, ADAMTSL2, RGN, NHSL3, STARD8, HVCN1, EFHC2, ADA2, SLC43A3, COL1A2, APOB, HOXA6, ZC3HAV1L, SCRG1, IGFBP7, PBX1, PIPOX, ARHGAP6, FOXK1, SOSTDC1, RNLS, RGS12, NRROS, CYB5R2, SLC49A3, UTS2B, PACSIN1, ARHGAP27, MAGIX, PRKAR1B, RBPMS, HNMT, RBMS3, VILL, AFAP1L2, FMN1, ANKMY1, PLBD1, TINAGL1, DLGAP2, BRD2, SIAH3, USH1C, TSSK3, S100A6, C1QL3, LRRK1, GASK1B, PTH1R, FZD5, VTCN1, DNHD1, KCNJ16, TFF1, TMEM88, POU2AF3, ENKUR, SMAD3, NR0B1, ANK2, BTBD10, RIPPLY3, PCOLCE, DRD4, NOSTRIN, ARMCX4, USP44, MAPK13, ANO9, HYAL2, SHANK2, MATN4, TMEM190, SLC51A, GIPC2, CMYA5, DDAH1, ZSCAN10, PAX8, HOXD3, TOX2, TACSTD2, GABBR1, STAT6, DDR1, CUX1, SLC2A4RG, SOST, TNFSF13, CHRNA9, SHISA4, EYA1, PRRT1, NNAT, GNG11, CCDC181, NR2E1, HDAC9, CACNB4, VRTN, HAPLN4, CMKLR1, RING1, ZFP42, SLC16A11, NSMF, TMEM61, COG2, BCL6, APOLD1, TTC6, COL16A1, DUOX1, CEP85L, LRRC17, LMF1, BHMT, FBXO40, GSTO2, RCSD1, GNE, ZNF785, ACCS, SRC, PRICKLE1, CBFA2T3, ECHDC2, PSKH2, RHBDL1, ARHGEF37, SERPINB1, TRAPPC9, ASAP3, CSRP1, PPP1R36, RIPOR3, TRIL, GP5, TSPAN33, EPHX3, NRIP2, ACP5, MYCBPAP, CLDN14, LEKR1, FGF18, TFR2, HNF1A, RAB37, TCF12, APBB1IP, DNAH10, MTCL1, LY75, EFEMP2, PACSIN2, BCL11B, DOC2A, PRDM6, B3GALNT1, BAIAP2, CLIP4, LRRC4C, MYBPC2, FMOD, GATA4, ANKS4B, WNT5A, FGFRL1, RPH3AL, PITX1, TOR4A, GNG3, ECT2L, FBXO47, RNF212, FOXP2, LCTL, EXOC3L2, AGAP1, CD74, PI4KB, MORC2, MUC1, CTSZ, MOG, TMEM106A, FAM171A2, CFAP44, RASSF1, AIRE, TMEM171, CFAP251, KCNAB3, MACROH2A1, EBF2, GSDMD, HOXC4, SLC17A8, NDRG2, ELMO3, DENND2D, STRN4, SLC25A48, STMN1, NEDD4L, ZNF747, SLC15A3, EVX1, PINLYP, PTPMT1, PEAR1, BCAT1, MFSD2B, HSPB9, RUSC1, B3GALT4, HOXB1, ALX1, TNFRSF10C, KLHL14, SLC39A14, HOXB6, TCEAL7, DOCK2, NEIL1, PTPN21, HAS3, CYTH1, CAPG, COL9A2, PTCHD4, SESN3, GMEB1, SATB2, MSX1, GATA2, WT1, MYD88, ABR, ANKS1B, TM4SF18, CLIC3, COL11A2, HTATIP2, CRYGN, GPRASP1, FABP1, SLC25A25, TNXB, TSPO, TCP11, NFAM1, SOX2, ADGRL4, MAP3K11, NR4A2, FGF11, SEMA6C, PTPRU, PCYT1B, CCDC80, ADGRA1, LY6G5C, LFNG, FAM3B, FAM222A, ANKRD33, ACOT7, GRHL3, RASGEF1A, NADK, TRIM54, KIF17, GPR63, CERS2, SYT8, CIDEA, CMTM2, ALOX12, CLDN9, RNF225, SCAND3, APOA1, TCIRG1, GUCY1B1, CDHR2, LRRC4, RGS22, GAREM2, P4HTM, C1orf216, ARMCX2, SLFN12, FAM111A, GNA12, FILIP1, GPR75-ASB3, SPEG, ME3, LGALS2, ALS2CL, CLEC14A, CLSTN1, UNG, ZNF532, B3GNT9, SGK2, H2AJ, PARP15, SLC25A45, PLSCR2, ATPAF1, JAZF1, IFNGR2, FBXO27, EID3, TP73, P2RX7, VWCE, SERPING1, HPDL, CDX4, AKR7A3, HOXD4, EIF4E3, FABP7, TFAP2E, HHEX, PRKAG2, RNF19A, IL23A, PELI3, SH3PXD2A, MCF2L, NBEA, BNC1, RSPH6A, GAL3ST4, CYP2R1, NRP2, LRRC52, ZNF570, VAMP5, EVC2, FBXO4, CITED4, UPK3A, CRYBG2, HSD17B2, RIF1, SLC17A9, KCNMB3, WDR76, BCAS4, SCGB3A1, TAMALIN, RAPGEF5, TNFRSF25, FKBP11, ATP5MC2, HHIPL1, CNKSR1, SLC16A3, SHISAL2A, NTF3, NFATC4, HSBP1L1, ARHGAP45, ECE2, LAG3, ARHGAP24, GJD3, ZFP36L1, KCP, COL1A1, FBXO17, RFX8, VARS2, EPSTI1, LIMK1, RGL3, SLC35C1, SFSWAP, SLC4A11, ZNF311, BCL6B, IGF2BP1, CLU, SSH1, CD300A, GPRASP3, CFLAR, ADGRG1, GRAMD1B, NID2, EXPH5, MST1R, CCDC81, ADAMTS4, SH3BP5, IZUMO1, ADCY10, CPQ, ABAT, APBB1, CLIC6, TRANK1, UPB1, ACTC1, DERL3, PTPRN2, RHOH, L1TD1, SLC43A2, C19orf67, ACSF2, NLGN3, CXCL5, TBC1D14, SLC26A8, PROCA1, SRCIN1, C1orf94, PRICKLE2, CAMLG, MDFIC, UBE2E2, MAP1LC3A, HNF4A, IKBKE, PARP14, SOX15, TMEM72, NINJ2, SLC13A4, ABCB4, MFAP4, SLC12A8, ARL11, ADGRD1, SLC16A9, ACVR1B, ANXA6, LTBR, NPY4R, PLEKHB1, SH2D4A, GDNF, MYO1C, GYPC, CAVIN3, AKAP12, FOXP4, CHFR, PXDNL, KAZN, FAM50B, NRN1L, EGFL8, SLC7A4, PHF11, SBSPON, SEL1L3, M1AP, IGDCC4, MYADM, LDHA, ELF5, REC8, NRXN1, VPS13D, ALPK2, GPX7, CDX1, MYH2, SFRP2
Column: mmc3.xlsx-Table_S2D-TEC_DMRs-Unnamed_30

Genes (368): FOXP2, HSD17B2, BRD2, PRKAG2, PRDM1, HNF4A, PALM2AKAP2, CEP85L, SBSPON, NAPRT, PDE4D, UTS2B, UPB1, CYTL1, SCAND3, EIF4E3, CDX4, FABP1, USH1C, FZD5, KIRREL3, SESN3, FGF18, MCF2L, CFLAR, SLC7A4, CSRP1, GASK1B, TRIM54, ASIP, STARD10, CLEC14A, SLC17A9, SLC15A3, M1AP, CHRNB1, CCDC88C, LRRC52, HDAC9, ADGRD1, GATA2, GRHL3, SORBS2, GSDMD, BST1, ERLN, NFATC4, SGK2, SH3TC1, TCF4, SCGB3A1, FAM3B, RING1, MYBPC2, NOSTRIN, RASSF9, PIPOX, CDX1, KCNMB3, ZSCAN10, MFAP4, TMED6, NINJ2, LIMCH1, PTPN21, ACOT7, REC8, PLEKHB1, ACP5, FBXO17, ADA2, COL1A1, ASAP3, MX2, TMEM106A, TFR2, C1QL3, ATP13A4, TBX6, MUC1, BCAS4, FERMT1, F7, ABR, PCYT1B, PTH1R, ARHGAP24, ACSF2, HNF1A, CCDC181, APOLD1, ADAMTS4, LEKR1, DNHD1, ALS2CL, WNT5A, AKR7A3, C3orf62, HVCN1, CMTM2, FDFT1, PSAPL1, PBX1, RGS12, KCNAB3, VAMP5, ZFP36L1, SEMA4A, TFF1, KCNJ16, CAPG, DOCK2, RIPPLY3, GNE, TNFSF13, LRRC34, IGDCC4, FOXK1, PDLIM1, SCRG1, COL11A2, SLC25A25, CHFR, PITX1, EYA1, ZC3HAV1L, NRIP2, MTCL1, IL23A, ZNF532, APBB1IP, VPS13D, TM4SF18, LY75, SRCIN1, FILIP1, TNFRSF25, ANTXR2, COL1A2, ARHGAP45, SFRP2, LTBP3, EXPH5, GPRASP3, JAKMIP1, EID3, GMEB1, ABCB4, TCEAL7, ANKS1B, GAREM2, RASGEF1A, EFEMP2, MTNR1B, MSX1, DRD4, ZNF785, HOXB1, BNC1, TMEM72, CD300LG, RBPMS, PYCARD, MAP3K11, ITM2C, NRROS, KIF17, CLIP4, TMEM88, RNF19A, DDR1, ZNF311, DOC2A, IGF2BP1, SPEG, NFAM1, P2RX7, PRRT1, LIMK1, MYO1C, ELF5, KLHL33, SENP8, CD300A, HAPLN4, RIPOR3, PCOLCE, PRKAR1B, TCP11, GDNF, C1orf94, SLC44A4, RGS22, FAM111A, SLN, SLC43A2, KAZN, SRC, APOB, P3R3URF-PIK3R3, C1orf141, EGFL8, ENKUR, PACSIN1, NADK, NSMF, TBC1D14, RXFP1, HHIPL1, ATPAF1, ZNF747, CFAP44, PSKH2, TNXB, CLU, AGAP1, S100A6, IGFBP7, SLC49A3, PELI3, CPQ, B3GALT4, ABAT, PROCA1, LAG3, CLDN9, GJD3, TRAPPC9, C1orf216, CMKLR1, RSPH9, LTBR, CAVIN3, SBNO2, SLFN12, LGALS2, NHSL3, SMAD3, SEMA6C, ADGRA1, KLHL31, PRR5, SHISAL2A, TMEM190, KCNE3, ARID5B, MYH2, BTBD10, GAL3ST4, TINAGL1, ALPK2, GATA4, KLB, GNA12, GIPC2, MRGPRF, FOXP4, RAPGEF5, RUSC1, RNF39, ELMO3, SYT8, HNMT, GSTO2, GRAMD2B, RGN, TOX2, ADCY10, CCDC80, FABP7, MYCBPAP, CCRL2, CCL28, RBM47, CST6, APBB1, PLSCR2, ANXA2R, SOX15, LFNG, BCL6B, RIF1, CUX1, AKAP12, PRICKLE2, MORC2, NR4A2, MOG, PTPRU, CDHR2, CRYGD, TBC1D1, ACVR1B, SCOC, BCL11B, TRANK1, COL16A1, MDFIC, APOA1, HPDL, SLC16A3, GPX7, NRP2, TMEM278, PHLDB2, SOSTDC1, HHEX, RASA3, WT1, ALOX12, MACROH2A1, RHOH, CYP2R1, CRYGN, CBFA2T3, ARL11, IFNGR2, GPR75-ASB3, STAT6, FBXO47, RFX8, PARP15, TTC6, SFSWAP, SLC25A45, PLAC8, KCP, AIRE, GNG3, PACSIN2, INHA, ADAMTSL2, FAM222A, PAX8, KAZALD1, FURIN, SHANK2, DLGAP2, SMIM22, ANXA6, RASSF1, EBF2, RPH3AL, GABBR1, ARHGAP27, VILL, CYTH1, SATB2, GRAMD1B, DNAH10, ZFP42, FAM171A2, HYAL2, ANKRD33, NPY4R, RNF225, SULT2A1, SLC12A8, HSPB9, CRYBG2, FAM50B, PEAR1, FKBP11, DENND2D, EVC2, ALX1, FMOD, PTPRN2
Column: mmc3.xlsx-Table_S2D-TEC_DMRs-Unnamed_46

Genes (362): PIPOX, ABR, TBC1D14, SMIM22, ANXA2R, RXFP1, CLEC14A, CYB5R2, HSD17B2, GATA2, GRAMD2B, INHA, ARL11, ELMO3, NAPRT, PSKH2, RASGEF1A, MCF2L, SCGB3A1, GDNF, HNMT, EBF2, ARHGAP24, COL16A1, PEAR1, CHRNA9, MOG, COL9A2, NINJ2, CYTH1, RGS12, PACSIN1, TRAPPC9, PTH1R, TMEM88, RIPOR3, SEMA4A, HOXB1, SLFN12, GABBR1, CCRL2, SMAD3, IFNGR2, TCP11, FZD5, CLIP4, SRCIN1, ITM2C, MRGPRF, CMYA5, CLU, GASK1B, GSDMD, FAM50B, PLAC8, ABLIM2, TOX2, EFEMP2, APOB, HNF1A, SESN3, ASAP3, PINLYP, FAM111A, TMEM106A, PARP15, LIMK1, FABP7, TMEM190, CHRNB1, GNE, IGFBP7, ALS2CL, RHBG, TBC1D1, FAM222A, ADA2, AIRE, KCP, FAM3B, PAX8, DNHD1, LAG3, RUSC1, HVCN1, TSSK3, DOC2A, NOSTRIN, KCNAB3, M1AP, STARD10, PAPLN, RGL3, MAP3K11, ELF5, LTBP3, RIPPLY3, COL11A2, MTCL1, PROCA1, RBM47, RASSF9, PRICKLE2, CHFR, GPR75-ASB3, NFATC4, CAVIN3, SLC17A9, PLSCR2, SLC43A3, FAM171A2, SH2D4A, FGF18, ABCB4, C1orf141, CDX4, SYT8, SLC12A8, MYO1C, HNF4A, SOX2, AKAP12, HSPB9, COL1A2, BTBD10, ZNF311, NFAM1, ANTXR2, APOA1, CBFA2T3, NPY4R, GRAMD1B, CCDC181, SLC16A3, TACSTD2, TNFSF13, ABAT, HAPLN4, VARS2, C3orf62, IGF2BP1, CRYBG2, TINAGL1, FOXP2, SLC7A4, PRKAR1B, ACP5, CMKLR1, ANKS1B, HOXA6, APBB1IP, SEMA6C, ZNF747, RHOH, PCYT1B, APOLD1, TMED6, GIPC2, SHANK2, CEP85L, S100A6, NRROS, BCAS4, DENND2D, ERLN, IL23A, CSRP1, ZNF532, ATPAF1, GAREM2, HHEX, DDR1, CUX1, TRIM54, KCNJ16, MID1, HDAC9, SOX15, ADAMTSL2, ADCY10, TBX6, ANKMY1, RNF19A, RING1, RPH3AL, RGN, UNG, SORBS2, EYA1, FDFT1, STAT6, BCL11B, FILIP1, FOXJ3, AMPD3, LTBR, CLDN9, CMTM2, WT1, MFAP4, CRYGN, EXOC3L2, PYGM, KLHL31, SLN, CFLAR, VPS13D, PTPRU, GAL3ST4, SCRG1, CD300LG, EIF4E3, TNFAIP8, GPRASP3, BCL6B, GMEB1, ZC3HAV1L, ZFP36L1, GPX7, SLC25A25, SFRP2, CFAP44, PTPMT1, MACROH2A1, SLC44A4, PELI3, C1orf216, RNF225, SRC, ALOX12, PITX1, DRD4, FOXK1, ATP13A4, RIF1, BST1, CNOT8, EXPH5, GNA12, CLSTN1, F7, SBNO2, TCF4, TMEM171, SH3TC1, KIF17, TNFRSF10C, FMOD, RBPMS, NHSL3, PYCARD, COL1A1, FKBP11, CDHR2, ZNF785, PCOLCE, FBXO17, SSBP3, PTPRN2, SOSTDC1, LFNG, ARHGAP27, TMEM278, AGAP1, APBB1, FERMT1, UPB1, GNG3, B3GALT4, PRDM1, MORC2, C1orf94, TNFRSF25, FABP1, MSX1, SFSWAP, GATA4, TFR2, KLHL33, SENP8, P2RX7, SLC43A2, RFX8, KCNE3, MUC1, EGFL8, CDX1, KLB, EID3, RASSF1, DLGAP2, ENKUR, SGK2, CAPG, TCEAL7, HHIPL1, ASIP, ADGRD1, TMEM72, ZSCAN10, SCAND3, IGDCC4, KAZN, PRRT1, RAPGEF5, LGALS2, ANKRD33, VILL, NR4A2, CHCT1, CCDC80, ANXA6, PDE4D, FBXO47, FOXP4, DES, JAKMIP1, NSMF, NADK, MYH2, WNT5A, NRP2, ADGRA1, MYBPC2, ATP5MC2, HPDL, SBSPON, C1QL3, ALPK2, PSAPL1, BNC1, BRD2, SHISAL2A, SCOC, CLDN14, NRIP2, SLC25A45, RNF212, TFF1, MDFIC, HYAL2, TTC6, ADAMTS4, GSTO2, EVC2, CCL28, SULT2A1, PDLIM1, PTPN21, ACOT7, LEKR1, LY75, DOCK2, TRANK1, ARID5B, PHF11, PHLDB2, AKR7A3, CD300A, MYCBPAP, PRKAG2, CYTL1
Column: mmc3.xlsx-Table_S2D-TEC_DMRs-Unnamed_62

Genes (15): TBC1D15, GPRASP1, MEP1A, KCNJ16, PCTP, NDUFAF1, NPY, TACR3, LRIF1, HSPA1A, RPH3AL, HTR1A, PCDHA6, MED18, MLH1
Column: mmc3.xlsx-Table_S2D-TEC_DMRs-Unnamed_80

Genes (15): NPY, MLH1, TBC1D15, KCNJ16, PCYT1B, OSCP1, PCTP, TACR3, PLAC8, HTR1A, MED18, LRIF1, NDUFAF1, TCF4, RPH3AL
Column: mmc3.xlsx-Table_S2D-TEC_DMRs-Unnamed_97

Paper: PMC10261899
